Paper: PMC11817752
Gene lists read by software from the paper's tables and supplementary files (Rummagene). Names were converted to human gene symbols, whatever the organism studied; row order is not kept.

Column: ijms-26-01010.nxml-Table_2-Gene_Symbol
Genes (30): ABCC2, AKR1B10, AKR1C4, ALDH3A1, ASCL1, BMP6, CALCA, CD300LG, CLEC19A, CPS1, FGA, FNDC8, FZD10, H3C7, KLK12, LHFPL3, MUC13, NCR2, NOXO1, NR0B1, NR1H2, NRAP, OLFM4, PAEP, PRSS54, SERPINB3, SLC14A2, TRIM6-TRIM34, TRPC7, USH1C

Column: ijms-26-01010.nxml-Table_3-Protein_Symbol
Genes (17): APOA4, APOD, C1R, C1S, GIT2, HBB, HRG, IGLL1, ORM1, PPBP, SAA2, SCN2A, SELENOP, SERPINA3, SERPINF2, SHBG, XPNPEP1
